Paper: PMC13522823
Source: Rummagene, which extracts columns of genes from supplementary tables. Genes are given as human symbols even where the study used another organism, and not in the table's order.

Column: CTM2-16-e70800-s001.docx-1-Genes
Genes (10): TMT1A MPHOSPH6 CD55 GNG12 TMEM87B GNB1 ATF6 CNRIP1 CYBRD1 TRIM59
